Paper: PMC6731210 (part 3 of 8)
Source: Rummagene, which extracts columns of genes from supplementary tables. Genes are given as human symbols even where the study used another organism, and not in the table's order.

Column: mmc3.xlsx-fdr_bp_pp-Unnamed_235
Caption: BiNGO analysis of enriched DEGs
Genes (6): NUDCD1, CYFIP2, MAGEA1, COMT, ASNS, SLC27A2

Column: mmc3.xlsx-fdr_bp_pp-Unnamed_236
Caption: BiNGO analysis of enriched DEGs
Genes (6): PFKFB2, CCDC28B, RAC3, CYBRD1, VIT, CCDC97

Column: mmc3.xlsx-fdr_bp_pp-Unnamed_237; mmc3.xlsx-fdr_mf_pp-Unnamed_237
Caption: BiNGO analysis of enriched DEGs
Genes (5): ARHGAP35, NBDY, RNASEH2C, CTSH, RPL5

Column: mmc3.xlsx-fdr_bp_pp-Unnamed_239
Caption: BiNGO analysis of enriched DEGs
Genes (5): FBL, CD36, ZNF175, LRFN3, BLM

Column: mmc3.xlsx-fdr_bp_pp-Unnamed_240; mmc3.xlsx-fdr_cc_pp-Unnamed_240; mmc3.xlsx-fdr_mf_pp-Unnamed_240
Caption: BiNGO analysis of enriched DEGs
Genes (5): RPL3, ARHGDIB, MARCHF2, DLX2, ACADS

Column: mmc3.xlsx-fdr_bp_pp-Unnamed_241
Caption: BiNGO analysis of enriched DEGs
Genes (5): MAML2, P4HA3, H2AC8, IL11, KHDRBS3

Column: mmc3.xlsx-fdr_bp_pp-Unnamed_242
Caption: BiNGO analysis of enriched DEGs
Genes (5): GPATCH1, ZFP64, TMEM52B, H2AC6, DLX4

Column: mmc3.xlsx-fdr_bp_pp-Unnamed_244
Caption: BiNGO analysis of enriched DEGs
Genes (6): ARL15, EMC10, RCAN3, LMO1, TNFRSF12A, IREB2

Column: mmc3.xlsx-fdr_bp_pp-Unnamed_245
Caption: BiNGO analysis of enriched DEGs
Genes (6): SZT2, ARRDC3, RNF182, BACH1, IL15, CREM

Column: mmc3.xlsx-fdr_bp_pp-Unnamed_246
Caption: BiNGO analysis of enriched DEGs
Genes (6): MTUS1, CFAP263, PLXNB2, PHYH, FOXO6, ELK3

Column: mmc3.xlsx-fdr_bp_pp-Unnamed_247
Caption: BiNGO analysis of enriched DEGs
Genes (6): PLXNB1, MFSD12, LMO4, AKR1A1, FOXO4, EPS8

Column: mmc3.xlsx-fdr_bp_pp-Unnamed_248; mmc3.xlsx-fdr_cc_pp-Unnamed_248; mmc3.xlsx-fdr_mf_pp-Unnamed_248
Caption: BiNGO analysis of enriched DEGs
Genes (5): IL18, NREP, CSPG4, KAZN, ZSCAN31

Column: mmc3.xlsx-fdr_bp_pp-Unnamed_249
Caption: BiNGO analysis of enriched DEGs
Genes (6): ZMIZ1, KCTD1, PRPF40B, REEP6, FBXO46, GAREM2

Column: mmc3.xlsx-fdr_bp_pp-Unnamed_251
Caption: BiNGO analysis of enriched DEGs
Genes (5): FHIT, ZNF532, KATNAL2, CDPF1, MYC

Column: mmc3.xlsx-fdr_bp_pp-Unnamed_252
Caption: BiNGO analysis of enriched DEGs
Genes (6): MT1G, CREB3L1, DEPDC7, FBXO41, SERINC2, AP5B1

Column: mmc3.xlsx-fdr_bp_pp-Unnamed_253
Caption: BiNGO analysis of enriched DEGs
Genes (5): BLTP3A, ALDH3A1, ZXDB, BCL2L1, FBXO42

Column: mmc3.xlsx-fdr_cc_pp-Unnamed_5
Caption: BiNGO analysis of enriched DEGs
Genes (6): POPDC3, DSEL, C4BPB, SELENOW, IER5, EMC10

Column: mmc3.xlsx-fdr_cc_pp-Unnamed_6
Caption: BiNGO analysis of enriched DEGs
Genes (7): CLDN1, ZNF428, DDX60L, ELMO3, PIP5KL1, TAGLN, JUNB

Column: mmc3.xlsx-fdr_cc_pp-Unnamed_9
Caption: BiNGO analysis of enriched DEGs
Genes (6): GREB1L, ZNF420, LACTB, MBNL2, RAI14, MT2A

Column: mmc3.xlsx-fdr_cc_pp-Unnamed_10
Caption: BiNGO analysis of enriched DEGs
Genes (8): NEXN, DAPK2, RINL, EFHD1, FBLN7, CD276, UBASH3B, EXO5

Column: mmc3.xlsx-fdr_cc_pp-Unnamed_11
Caption: BiNGO analysis of enriched DEGs
Genes (5): NEDD9, SOX13, PXK, AKT2, SMIM10

Column: mmc3.xlsx-fdr_cc_pp-Unnamed_12
Caption: BiNGO analysis of enriched DEGs
Genes (8): INSL4, CPA4, FAM110C, AFAP1, AKNA, WDR90, NAPG, CNPPD1

Column: mmc3.xlsx-fdr_cc_pp-Unnamed_13
Caption: BiNGO analysis of enriched DEGs
Genes (5): C5AR2, PIEZO2, PLEKHG4, ALS2CL, PASK

Column: mmc3.xlsx-fdr_cc_pp-Unnamed_14
Caption: BiNGO analysis of enriched DEGs
Genes (5): MTERF1, PXN, PLEKHG2, MYPOP, CAMK2N2

Column: mmc3.xlsx-fdr_cc_pp-Unnamed_16
Caption: BiNGO analysis of enriched DEGs
Genes (6): ARHGAP18, MTERF1, RBPMS, PKNOX1, DTX3L, DGLUCY

Column: mmc3.xlsx-fdr_cc_pp-Unnamed_17
Caption: BiNGO analysis of enriched DEGs
Genes (6): GFPT2, MSX1, FBLN1, CCDC197, COL25A1, MNX1

Column: mmc3.xlsx-fdr_cc_pp-Unnamed_18
Caption: BiNGO analysis of enriched DEGs
Genes (7): HES6, CD55, NEK6, TMEM255B, ARHGAP17, LANCL1, HOXB9

Column: mmc3.xlsx-fdr_cc_pp-Unnamed_19
Caption: BiNGO analysis of enriched DEGs
Genes (6): GPR161, ZNF283, SRD5A3, PXDC1, MICB, COBL

Column: mmc3.xlsx-fdr_cc_pp-Unnamed_20
Caption: BiNGO analysis of enriched DEGs
Genes (7): STARD8, SMKR1, PARD3, RTN4RL2, IL32, NEK7, DTX4

Column: mmc3.xlsx-fdr_cc_pp-Unnamed_22
Caption: BiNGO analysis of enriched DEGs
Genes (8): CAVIN1, IER5, CACNA2D3, MAP1A, RABL2B, CPLX1, SMIM19, DUSP23

Column: mmc3.xlsx-fdr_cc_pp-Unnamed_23
Caption: BiNGO analysis of enriched DEGs
Genes (7): NEMP2, FUZ, FBLN5, YME1L1, GCH1, SETMAR, COBL

Column: mmc3.xlsx-fdr_cc_pp-Unnamed_24
Caption: BiNGO analysis of enriched DEGs
Genes (6): ZFP36L1, RNF208, HPS5, CD70, HSPG2, TST

Column: mmc3.xlsx-fdr_cc_pp-Unnamed_25
Caption: BiNGO analysis of enriched DEGs
Genes (7): TMEM80, DNAJC6, MASTL, CAVIN3, ALG10B, EEF2, ARHGAP12

Column: mmc3.xlsx-fdr_cc_pp-Unnamed_26
Caption: BiNGO analysis of enriched DEGs
Genes (7): RFTN1, TENT5B, RPL37A, TMEM52B, ASF1B, ARHGAP21, EML1

Column: mmc3.xlsx-fdr_cc_pp-Unnamed_27
Caption: BiNGO analysis of enriched DEGs
Genes (5): PHYKPL, CES4A, SACK1G, OTULINL, PLEKHA5

Column: mmc3.xlsx-fdr_cc_pp-Unnamed_28
Caption: BiNGO analysis of enriched DEGs
Genes (7): NEMP2, PDZD4, CATSPER1, ARL15, FTCDNL1, DDIT4, FBXO30

Column: mmc3.xlsx-fdr_cc_pp-Unnamed_29
Caption: BiNGO analysis of enriched DEGs
Genes (6): TMEM79, ZNF397, HRH1, MFSD12, NFAT5, AKR1C2

Column: mmc3.xlsx-fdr_cc_pp-Unnamed_30
Caption: BiNGO analysis of enriched DEGs
Genes (5): DPP7, NFKB2, VEGFC, FEZ2, SLC24A1

Column: mmc3.xlsx-fdr_cc_pp-Unnamed_31
Caption: BiNGO analysis of enriched DEGs
Genes (5): DNAJC6, LUZP2, SCIN, IGSF10, PLEKHA6

Column: mmc3.xlsx-fdr_cc_pp-Unnamed_32
Caption: BiNGO analysis of enriched DEGs
Genes (7): ORAI1, MLXIPL, SEH1L, PLEKHA7, GAREM2, ZMAT3, SEMA3D

Column: mmc3.xlsx-fdr_cc_pp-Unnamed_33
Caption: BiNGO analysis of enriched DEGs
Genes (6): RGCC, IDNK, COBLL1, CFH, RIT1, CEBPG

Column: mmc3.xlsx-fdr_cc_pp-Unnamed_35
Caption: BiNGO analysis of enriched DEGs
Genes (7): NOXA1, RRP7A, SEMA3B, PXYLP1, ATF6, FEZ2, PER3

Column: mmc3.xlsx-fdr_cc_pp-Unnamed_36
Caption: BiNGO analysis of enriched DEGs
Genes (7): PLAC8, PRR5L, NUDT8, TUBGCP6, ANKZF1, CGGBP1, SPACA6

Column: mmc3.xlsx-fdr_cc_pp-Unnamed_37
Caption: BiNGO analysis of enriched DEGs
Genes (6): TGFB2, XK, CUEDC1, CRACR2B, MT1G, OPTN

Column: mmc3.xlsx-fdr_cc_pp-Unnamed_38
Caption: BiNGO analysis of enriched DEGs
Genes (7): FLRT2, ATF3, ACBD5, DPY19L3, IDNK, HPSE, SPACA9

Column: mmc3.xlsx-fdr_cc_pp-Unnamed_39
Caption: BiNGO analysis of enriched DEGs
Genes (6): LMF2, PTCH1, STK17A, ABRAXAS1, ATF4, TERT

Column: mmc3.xlsx-fdr_cc_pp-Unnamed_40
Caption: BiNGO analysis of enriched DEGs
Genes (6): HACD1, BCAR3, EPHX2, CHST11, NEDD4, BLTP3A

Column: mmc3.xlsx-fdr_cc_pp-Unnamed_41
Caption: BiNGO analysis of enriched DEGs
Genes (6): TTC3, THSD4, PPM1H, ONECUT2, ARHGAP27, TTYH3

Column: mmc3.xlsx-fdr_cc_pp-Unnamed_42
Caption: BiNGO analysis of enriched DEGs
Genes (7): ARHGAP26, ITGB5, P2RY6, ZNF273, LENG8, S100A16, CACHD1

Column: mmc3.xlsx-fdr_cc_pp-Unnamed_43
Caption: BiNGO analysis of enriched DEGs
Genes (7): LXN, RAB26, NEK10, SMAD6, ITGB4, RAD21, OTULINL

Column: mmc3.xlsx-fdr_cc_pp-Unnamed_44
Caption: BiNGO analysis of enriched DEGs
Genes (7): LDHD, FTCDNL1, SVBP, ACSF2, MTCL1, KIAA1958, CRABP2

Column: mmc3.xlsx-fdr_cc_pp-Unnamed_45
Caption: BiNGO analysis of enriched DEGs
Genes (7): ZNF503, MAMLD1, GRB7, PLEK2, ARHGAP33, PLA2G3, FHL3

Column: mmc3.xlsx-fdr_cc_pp-Unnamed_46
Caption: BiNGO analysis of enriched DEGs
Genes (7): CD83, NR4A2, HACD1, CHST13, ECE1, PDGFA, DCAF10

Column: mmc3.xlsx-fdr_cc_pp-Unnamed_47
Caption: BiNGO analysis of enriched DEGs
Genes (7): DCLRE1C, CGA, RAB28, LYPD3, NFKBIA, ARRB1, FCHO1

Column: mmc3.xlsx-fdr_cc_pp-Unnamed_48
Caption: BiNGO analysis of enriched DEGs
Genes (6): BAK1, GATA3, ZNF146, GDA, CAMSAP3, MCRIP1

Column: mmc3.xlsx-fdr_cc_pp-Unnamed_49
Caption: BiNGO analysis of enriched DEGs
Genes (6): NR4A1, PLEKHH1, CCN5, FAM241B, PAGE1, S100A11

Column: mmc3.xlsx-fdr_cc_pp-Unnamed_50
Caption: BiNGO analysis of enriched DEGs
Genes (6): PLAT, S100A10, SVBP, TUB, SEPSECS, ZC3HAV1

Column: mmc3.xlsx-fdr_cc_pp-Unnamed_51
Caption: BiNGO analysis of enriched DEGs
Genes (7): TRANK1, PPIL2, IQGAP2, PHC2, FER, NT5DC2, MDK

Column: mmc3.xlsx-fdr_cc_pp-Unnamed_52
Caption: BiNGO analysis of enriched DEGs
Genes (6): MKNK2, PHC1, TP53I3, GATA2, KLHL35, IRX5

Column: mmc3.xlsx-fdr_cc_pp-Unnamed_53; mmc3.xlsx-fdr_mf_pp-Unnamed_53
Caption: BiNGO analysis of enriched DEGs
Genes (5): TLX3, ZNF383, ETS2, ADAMTS10, TXNRD2

Column: mmc3.xlsx-fdr_cc_pp-Unnamed_54
Caption: BiNGO analysis of enriched DEGs
Genes (7): ACTG2, TMEM117, DNAH17, MAPK4, PLAC8, ZNF26, SMOX

Column: mmc3.xlsx-fdr_cc_pp-Unnamed_55
Caption: BiNGO analysis of enriched DEGs
Genes (8): DEDD2, TXNRD1, TGM1, PXMP4, EXO5, HELZ2, CHKA, HAGHL

Column: mmc3.xlsx-fdr_cc_pp-Unnamed_56
Caption: BiNGO analysis of enriched DEGs
Genes (6): C3, CDC42BPG, HMG20B, RGS2, ST13, CRACR2B

Column: mmc3.xlsx-fdr_cc_pp-Unnamed_57
Caption: BiNGO analysis of enriched DEGs
Genes (6): TGFBI, CCND1, HOMER2, UGT8, DDHD2, TRIM69

Column: mmc3.xlsx-fdr_cc_pp-Unnamed_58
Caption: BiNGO analysis of enriched DEGs
Genes (7): RHOT2, SMIM10, ADGRD1, PLK2, KLF4, CLASRP, PLAU

Column: mmc3.xlsx-fdr_cc_pp-Unnamed_59
Caption: BiNGO analysis of enriched DEGs
Genes (8): RDH10, ASS1, SAE1, SH3YL1, FAM43A, EDIL3, KIF5B, FZD7

Column: mmc3.xlsx-fdr_cc_pp-Unnamed_60
Caption: BiNGO analysis of enriched DEGs
Genes (7): EPB41L2, PNRC2, MYO15B, MCAT, WWC3, NEO1, LRP10

Column: mmc3.xlsx-fdr_cc_pp-Unnamed_61
Caption: BiNGO analysis of enriched DEGs
Genes (7): P2RX6, THAP10, SNX7, ENPP1, DENND2B, GRSF1, EID2B

Column: mmc3.xlsx-fdr_cc_pp-Unnamed_62
Caption: BiNGO analysis of enriched DEGs
Genes (7): RXYLT1, INAFM1, P2RX4, FGFR3, AFMID, TRMT1L, NFATC4

Column: mmc3.xlsx-fdr_cc_pp-Unnamed_63
Caption: BiNGO analysis of enriched DEGs
Genes (6): BCAS4, PROSER3, FGFR1, SAMTOR, SLC16A13, VAPA

Column: mmc3.xlsx-fdr_cc_pp-Unnamed_64; mmc3.xlsx-fdr_mf_pp-Unnamed_64
Caption: BiNGO analysis of enriched DEGs
Genes (5): CROCC, RGS9, EHD1, NFKBIB, PROSER3

Column: mmc3.xlsx-fdr_cc_pp-Unnamed_65
Caption: BiNGO analysis of enriched DEGs
Genes (7): TGM2, S100A10, SULT1A2, TMEM255B, FOSL1, KLF9, DOCK6

Column: mmc3.xlsx-fdr_cc_pp-Unnamed_66
Caption: BiNGO analysis of enriched DEGs
Genes (7): CARMIL2, ABCA2, PABPC1L, ENPP7, KDM5B, ITGA2, EHD2

Column: mmc3.xlsx-fdr_cc_pp-Unnamed_67
Caption: BiNGO analysis of enriched DEGs
Genes (6): MCTP1, CPVL, NEBL, FA2H, TMOD1, HEXIM2

Column: mmc3.xlsx-fdr_cc_pp-Unnamed_68
Caption: BiNGO analysis of enriched DEGs
Genes (8): NOP53, SMIM19, SOWAHC, PPP5C, PLK2, PMM1, ESF1, PDGFRB

Column: mmc3.xlsx-fdr_cc_pp-Unnamed_69
Caption: BiNGO analysis of enriched DEGs
Genes (7): TLL1, JUP, SPINK4, MYORG, NVL, VEZF1, MEX3A

Column: mmc3.xlsx-fdr_cc_pp-Unnamed_70
Caption: BiNGO analysis of enriched DEGs
Genes (7): SLC6A9, FOXL2, NEBL, CCDC61, OSR2, FOLR1, HSPB8

Column: mmc3.xlsx-fdr_cc_pp-Unnamed_71
Caption: BiNGO analysis of enriched DEGs
Genes (7): MYORG, ANKEF1, SCARA3, TNFRSF1B, ADI1, VPS35L, NCAPH2

Column: mmc3.xlsx-fdr_cc_pp-Unnamed_72
Caption: BiNGO analysis of enriched DEGs
Genes (6): SLC2A3, MORC4, TNFSF9, THAP10, CCDC61, CES4A

Column: mmc3.xlsx-fdr_cc_pp-Unnamed_73
Caption: BiNGO analysis of enriched DEGs
Genes (5): NR2F1, SLC25A16, PKIB, TPRA1, YBX2

Column: mmc3.xlsx-fdr_cc_pp-Unnamed_75
Caption: BiNGO analysis of enriched DEGs
Genes (6): TYW2, EIF2AK2, HOXD9, SLC2A6, ADPRHL1, VIPR2

Column: mmc3.xlsx-fdr_cc_pp-Unnamed_76
Caption: BiNGO analysis of enriched DEGs
Genes (7): ZMYND8, HOXD8, SPATS2L, CKS1B, SPACA6, MSX2, MRPL23

Column: mmc3.xlsx-fdr_cc_pp-Unnamed_77
Caption: BiNGO analysis of enriched DEGs
Genes (6): IRF2BPL, SLC25A4, ADA, AIF1L, SCARA5, HSF2BP

Column: mmc3.xlsx-fdr_cc_pp-Unnamed_78
Caption: BiNGO analysis of enriched DEGs
Genes (7): SPINK6, DDX60L, COL1A1, KYAT1, TNFRSF21, DHTKD1, CEP89

Column: mmc3.xlsx-fdr_cc_pp-Unnamed_79
Caption: BiNGO analysis of enriched DEGs
Genes (6): OASL, TMOD3, CERS1, IFIT1, FERMT1, CDK16

Column: mmc3.xlsx-fdr_cc_pp-Unnamed_80; mmc3.xlsx-fdr_mf_pp-Unnamed_80
Caption: BiNGO analysis of enriched DEGs
Genes (6): PKIB, GSDME, CASP9, AQP3, ACOT11, SPACA9

Column: mmc3.xlsx-fdr_cc_pp-Unnamed_81
Caption: BiNGO analysis of enriched DEGs
Genes (5): KIAA0930, LMTK2, PPP1R15A, HEBP2, CDKN1A

Column: mmc3.xlsx-fdr_cc_pp-Unnamed_82
Caption: BiNGO analysis of enriched DEGs
Genes (7): TGFB1I1, IQANK1, SLC30A1, LYPD6B, SEPTIN6, PPP1R15B, RPS16

Column: mmc3.xlsx-fdr_cc_pp-Unnamed_83
Caption: BiNGO analysis of enriched DEGs
Genes (6): FAT1, SPRED1, MR1, DPF1, LPCAT1, COL15A1

Column: mmc3.xlsx-fdr_cc_pp-Unnamed_84
Caption: BiNGO analysis of enriched DEGs
Genes (6): KYNU, PDGFRL, TMEM182, PDK4, PSMG1, PCOLCE2

Column: mmc3.xlsx-fdr_cc_pp-Unnamed_85
Caption: BiNGO analysis of enriched DEGs
Genes (5): PPM1L, SENP8, MID2, MAGEA1, FMN2

Column: mmc3.xlsx-fdr_cc_pp-Unnamed_86
Caption: BiNGO analysis of enriched DEGs
Genes (7): ATP10D, PRSS23, CEP89, CHAC1, CASP4, TANC2, PKIG

Column: mmc3.xlsx-fdr_cc_pp-Unnamed_87
Caption: BiNGO analysis of enriched DEGs
Genes (5): FLOT1, CDK16, FERMT2, USH1C, GLI3

Column: mmc3.xlsx-fdr_cc_pp-Unnamed_88
Caption: BiNGO analysis of enriched DEGs
Genes (7): DZIP3, PPM1H, GSDME, GLUL, PLAAT3, EEIG2, CASP1

Column: mmc3.xlsx-fdr_cc_pp-Unnamed_91
Caption: BiNGO analysis of enriched DEGs
Genes (6): DOK4, CHL1, FURIN, DYNC2H1, TENM3, PROSER2

Column: mmc3.xlsx-fdr_cc_pp-Unnamed_92
Caption: BiNGO analysis of enriched DEGs
Genes (6): ZNF250, ABCC4, ADAM12, ADAMTSL4, LRP3, IL15RA

Column: mmc3.xlsx-fdr_cc_pp-Unnamed_94
Caption: BiNGO analysis of enriched DEGs
Genes (6): EGFL7, SRI, ZFAND2B, TMEM52B, C1QTNF6, EEF1A2

Column: mmc3.xlsx-fdr_cc_pp-Unnamed_95
Caption: BiNGO analysis of enriched DEGs
Genes (7): ACSL1, WDFY1, PEA15, PRKAG2, BICDL1, CXXC5, KLF13

Column: mmc3.xlsx-fdr_cc_pp-Unnamed_96
Caption: BiNGO analysis of enriched DEGs
Genes (7): ARRDC3, EFCAB7, RBPMS2, SLC25A27, TSNARE1, SMKR1, TMEM52

Column: mmc3.xlsx-fdr_cc_pp-Unnamed_97
Caption: BiNGO analysis of enriched DEGs
Genes (7): ZNF45, VSIR, PDE4D, MZF1, TIMP3, SLC25A29, P3H2

Column: mmc3.xlsx-fdr_cc_pp-Unnamed_98
Caption: BiNGO analysis of enriched DEGs
Genes (7): RNF208, FCHO1, MTUS1, CIBAR1, EEIG2, HOXC13, GPR137

Column: mmc3.xlsx-fdr_cc_pp-Unnamed_99
Caption: BiNGO analysis of enriched DEGs
Genes (7): EFCAB7, SIDT2, RNF150, ARAP3, KRT7, NHSL1, IFI16

Column: mmc3.xlsx-fdr_cc_pp-Unnamed_100
Caption: BiNGO analysis of enriched DEGs
Genes (7): GNAZ, NUDCD1, CIC, LSR, CPT1C, MED16, SLITRK4

Column: mmc3.xlsx-fdr_cc_pp-Unnamed_101
Caption: BiNGO analysis of enriched DEGs
Genes (5): TCP11L1, PKDCC, LSS, JPH1, ELAPOR1

Column: mmc3.xlsx-fdr_cc_pp-Unnamed_102
Caption: BiNGO analysis of enriched DEGs
Genes (7): LITAF, DNM1, RBPMS2, PSMD11, MAPK8IP1, TIMP4, IGF2BP1

Column: mmc3.xlsx-fdr_cc_pp-Unnamed_103
Caption: BiNGO analysis of enriched DEGs
Genes (7): DNM3, NNMT, RUNX1, PHGDH, VSIR, SH3BP5, SERPINB1

Column: mmc3.xlsx-fdr_cc_pp-Unnamed_104
Caption: BiNGO analysis of enriched DEGs
Genes (6): CCL2, GRAMD2B, ARHGEF25, MYPN, HLA-E, LATS2

Column: mmc3.xlsx-fdr_cc_pp-Unnamed_105
Caption: BiNGO analysis of enriched DEGs
Genes (6): E2F5, KLHL15, LRRC1, GATD1, ANXA3, CARHSP1

Column: mmc3.xlsx-fdr_cc_pp-Unnamed_106
Caption: BiNGO analysis of enriched DEGs
Genes (7): OAS1, POR, ZCCHC24, HTRA3, RILP, SLC2A13, PANX1

Column: mmc3.xlsx-fdr_cc_pp-Unnamed_107
Caption: BiNGO analysis of enriched DEGs
Genes (6): TESC, TRAPPC6B, PANX2, NPR3, ATP9A, KATNAL2

Column: mmc3.xlsx-fdr_cc_pp-Unnamed_108
Caption: BiNGO analysis of enriched DEGs
Genes (7): EHHADH, NHSL1, BLTP3A, GRAMD2B, E2F7, SLC1A1, TNNC1

Column: mmc3.xlsx-fdr_cc_pp-Unnamed_109
Caption: BiNGO analysis of enriched DEGs
Genes (6): KLHL17, OAS3, TLN2, SH2B1, ITPK1, JPH3

Column: mmc3.xlsx-fdr_cc_pp-Unnamed_110
Caption: BiNGO analysis of enriched DEGs
Genes (5): CYB5B, PRSS16, TLN1, COL6A1, HEY1

Column: mmc3.xlsx-fdr_cc_pp-Unnamed_111
Caption: BiNGO analysis of enriched DEGs
Genes (7): IFT140, PCDH7, SLC1A3, PXYLP1, FLVCR1, OBSL1, PAX6

Column: mmc3.xlsx-fdr_cc_pp-Unnamed_112
Caption: BiNGO analysis of enriched DEGs
Genes (6): STING1, KLHL13, TSC22D3, TCP11L1, PTGES, MNS1

Column: mmc3.xlsx-fdr_cc_pp-Unnamed_113
Caption: BiNGO analysis of enriched DEGs
Genes (7): MCOLN2, VWA5A, SLC1A5, OLR1, CDYL2, SLC22A4, MCTP2

Column: mmc3.xlsx-fdr_cc_pp-Unnamed_115; mmc3.xlsx-fdr_mf_pp-Unnamed_115
Caption: BiNGO analysis of enriched DEGs
Genes (6): PRTFDC1, FGFBP3, NELL2, IGSF8, CNN3, SERPINB6

Column: mmc3.xlsx-fdr_cc_pp-Unnamed_116
Caption: BiNGO analysis of enriched DEGs
Genes (7): MYO1E, USP14, IGFN1, TIMM50, ITPKB, IGSF3, ZNF488

Column: mmc3.xlsx-fdr_cc_pp-Unnamed_117
Caption: BiNGO analysis of enriched DEGs
Genes (7): MAOB, GCHFR, GATD1, TSPAN15, SLFN5, PGM2L1, ODF2L

Column: mmc3.xlsx-fdr_cc_pp-Unnamed_118; mmc3.xlsx-fdr_mf_pp-Unnamed_118
Caption: BiNGO analysis of enriched DEGs
Genes (6): EIF3L, IRAK2, MIMS1, IKBIP, TSHZ1, KRT80

Column: mmc3.xlsx-fdr_cc_pp-Unnamed_119
Caption: BiNGO analysis of enriched DEGs
Genes (7): ITPKB, DENND2B, DFFB, NPHP4, H2BC11, TSHZ2, BACE2

Column: mmc3.xlsx-fdr_cc_pp-Unnamed_120
Caption: BiNGO analysis of enriched DEGs
Genes (7): EIF5A2, WNT3, PTPN6, MIMS1, SS18, ABRAXAS1, ZEB2

Column: mmc3.xlsx-fdr_cc_pp-Unnamed_121; mmc3.xlsx-fdr_mf_pp-Unnamed_121
Caption: BiNGO analysis of enriched DEGs
Genes (6): TRANK1, TUFT1, DUSP5, PLCB4, PRPH, PABPC1L

Column: mmc3.xlsx-fdr_cc_pp-Unnamed_122
Caption: BiNGO analysis of enriched DEGs
Genes (6): MOSPD1, TWIST1, ZNF611, ARG2, KLHL29, MRAS

Column: mmc3.xlsx-fdr_cc_pp-Unnamed_123
Caption: BiNGO analysis of enriched DEGs
Genes (6): OAF, DUSP2, CCDC134, STRN4, SMAP2, TMTC2

Column: mmc3.xlsx-fdr_cc_pp-Unnamed_124
Caption: BiNGO analysis of enriched DEGs
Genes (6): TFPT, NOP53, FGFBP1, GAS1, MYL12B, YARS1

Column: mmc3.xlsx-fdr_cc_pp-Unnamed_125
Caption: BiNGO analysis of enriched DEGs
Genes (6): PLEKHO1, OGFRL1, CHST7, INPP5B, RECK, TFAP2A

Column: mmc3.xlsx-fdr_cc_pp-Unnamed_126; mmc3.xlsx-fdr_mf_pp-Unnamed_126
Caption: BiNGO analysis of enriched DEGs
Genes (5): PTPN2, UGP2, PLIN2, PRNP, HELZ2

Column: mmc3.xlsx-fdr_cc_pp-Unnamed_127
Caption: BiNGO analysis of enriched DEGs
Genes (6): STC2, PALMD, VPS35L, ANGPTL4, MUC16, GSTO2

Column: mmc3.xlsx-fdr_cc_pp-Unnamed_128
Caption: BiNGO analysis of enriched DEGs
Genes (7): AUTS2, MCRIP1, IFT140, INPP5K, MGLL, ZNF114, CERK

Column: mmc3.xlsx-fdr_cc_pp-Unnamed_129; mmc3.xlsx-fdr_mf_pp-Unnamed_129
Caption: BiNGO analysis of enriched DEGs
Genes (6): HLX, RARRES1, ZNF480, PLCB2, FAM43A, PLEKHB2

Column: mmc3.xlsx-fdr_cc_pp-Unnamed_130
Caption: BiNGO analysis of enriched DEGs
Genes (6): NT5DC2, SPHK1, HMGA2, MGLL, AVPI1, CDR2

Column: mmc3.xlsx-fdr_cc_pp-Unnamed_131
Caption: BiNGO analysis of enriched DEGs
Genes (7): TRMT1L, OGFOD3, NRIP1, ISG15, PHLPP2, NIPA1, DMAC2

Column: mmc3.xlsx-fdr_cc_pp-Unnamed_132
Caption: BiNGO analysis of enriched DEGs
Genes (7): GRAMD1B, SPTBN2, VWA5A, MAPK4, BMP6, MT1X, PLPPR3

Column: mmc3.xlsx-fdr_cc_pp-Unnamed_133; mmc3.xlsx-fdr_mf_pp-Unnamed_133
Caption: BiNGO analysis of enriched DEGs
Genes (6): TCFL5, GRAMD1A, UBE2L6, TRPM4, SYT7, EMP1

Column: mmc3.xlsx-fdr_cc_pp-Unnamed_134
Caption: BiNGO analysis of enriched DEGs
Genes (7): NFIX, ZDHHC8, NMB, GULP1, CMTM7, TMC6, ATOSB

Column: mmc3.xlsx-fdr_cc_pp-Unnamed_135
Caption: BiNGO analysis of enriched DEGs
Genes (7): CARMIL2, IFI35, QPCTL, PAPSS2, PLPPR3, UEVLD, PTGR1

Column: mmc3.xlsx-fdr_cc_pp-Unnamed_136
Caption: BiNGO analysis of enriched DEGs
Genes (6): HAGHL, PRXL2B, STAC, NIBAN1, IL27RA, F3

Column: mmc3.xlsx-fdr_cc_pp-Unnamed_137
Caption: BiNGO analysis of enriched DEGs
Genes (7): ATOSB, ISG20, STK11IP, ICAM1, ZNF181, SNX25, PGM2L1

Column: mmc3.xlsx-fdr_cc_pp-Unnamed_138
Caption: BiNGO analysis of enriched DEGs
Genes (6): PAPSS2, ZNF180, H1-0, SIRT2, INSR, NCR3LG1

Column: mmc3.xlsx-fdr_cc_pp-Unnamed_139
Caption: BiNGO analysis of enriched DEGs
Genes (6): DDB2, SH3YL1, DGLUCY, PRXL2B, BMP2, LGALS3

Column: mmc3.xlsx-fdr_cc_pp-Unnamed_140
Caption: BiNGO analysis of enriched DEGs
Genes (7): MT2A, MEIS1, FGD6, NMI, HS1BP3, ALPP, TMEM37

Column: mmc3.xlsx-fdr_cc_pp-Unnamed_141
Caption: BiNGO analysis of enriched DEGs
Genes (7): PLSCR1, PDE10A, GNB4, ANKEF1, RINL, SPTSSA, GPNMB

Column: mmc3.xlsx-fdr_cc_pp-Unnamed_142
Caption: BiNGO analysis of enriched DEGs
Genes (5): TRIM29, XPNPEP3, STAM, GPRC5A, SC5D

Column: mmc3.xlsx-fdr_cc_pp-Unnamed_143; mmc3.xlsx-fdr_mf_pp-Unnamed_143
Caption: BiNGO analysis of enriched DEGs
Genes (5): PHF13, PEG10, BDH1, PARP14, HS1BP3

Column: mmc3.xlsx-fdr_cc_pp-Unnamed_144
Caption: BiNGO analysis of enriched DEGs
Genes (5): AGA, PARP12, SSBP2, OAF, IFT27

Column: mmc3.xlsx-fdr_cc_pp-Unnamed_145
Caption: BiNGO analysis of enriched DEGs
Genes (7): PRXL2C, ANPEP, ABCE1, PARP10, MBNL3, NABP1, MMP17

Column: mmc3.xlsx-fdr_cc_pp-Unnamed_146
Caption: BiNGO analysis of enriched DEGs
Genes (6): SSBP3, CABYR, CENPX, TCF4, DPYD, PIEZO2

Column: mmc3.xlsx-fdr_cc_pp-Unnamed_147
Caption: BiNGO analysis of enriched DEGs
Genes (6): CDC42EP3, PRXL2C, NCEH1, RCC1, CAVIN1, DEGS1

Column: mmc3.xlsx-fdr_cc_pp-Unnamed_148
Caption: BiNGO analysis of enriched DEGs
Genes (6): PLSCR4, AMOTL2, FARP1, TPK1, CCDC97, NMU

Column: mmc3.xlsx-fdr_cc_pp-Unnamed_150
Caption: BiNGO analysis of enriched DEGs
Genes (6): HSPA1L, SPATS2L, CCNL2, ADSS1, TAB1, CAVIN3

Column: mmc3.xlsx-fdr_cc_pp-Unnamed_151
Caption: BiNGO analysis of enriched DEGs
Genes (5): H4C8, TPK1, CDC42EP2, IL7R, EPHB2

Column: mmc3.xlsx-fdr_cc_pp-Unnamed_152
Caption: BiNGO analysis of enriched DEGs
Genes (5): SLC12A6, SLC35E2B, PLEKHA6, CC2D1A, ECEL1

Column: mmc3.xlsx-fdr_cc_pp-Unnamed_153
Caption: BiNGO analysis of enriched DEGs
Genes (5): FBN1, RAPGEF2, TECPR1, ATP6V1E2, PRXL2A

Column: mmc3.xlsx-fdr_cc_pp-Unnamed_154
Caption: BiNGO analysis of enriched DEGs
Genes (6): PPARG, PICALM, IQANK1, SLC8B1, SLC12A8, PRXL2A

Column: mmc3.xlsx-fdr_cc_pp-Unnamed_156
Caption: BiNGO analysis of enriched DEGs
Genes (5): ADAT2, SNED1, PAQR7, LRRC20, ZNF235

Column: mmc3.xlsx-fdr_cc_pp-Unnamed_157
Caption: BiNGO analysis of enriched DEGs
Genes (6): FIG4, HIP1, CRYAB, PRR7, PHYKPL, ADAT2

Column: mmc3.xlsx-fdr_cc_pp-Unnamed_159
Caption: BiNGO analysis of enriched DEGs
Genes (6): LAMC3, CLIC3, SLC29A3, STAC2, NMNAT1, FBXO2

Column: mmc3.xlsx-fdr_cc_pp-Unnamed_160
Caption: BiNGO analysis of enriched DEGs
Genes (6): SH3KBP1, VEPH1, NEK10, SAMD9, TNFAIP3, RSAD1

Column: mmc3.xlsx-fdr_cc_pp-Unnamed_162; mmc3.xlsx-fdr_mf_pp-Unnamed_162
Caption: BiNGO analysis of enriched DEGs
Genes (5): ZFAND2A, PCYOX1L, ANK3, DMKN, GSTP1

Column: mmc3.xlsx-fdr_cc_pp-Unnamed_163
Caption: BiNGO analysis of enriched DEGs
Genes (6): BCS1L, ATL1, RERG, COQ8B, ZFAND2B, KIAA1958

Column: mmc3.xlsx-fdr_cc_pp-Unnamed_164
Caption: BiNGO analysis of enriched DEGs
Genes (5): SEC61A2, CITED4, PELI2, MFSD12, CCDC71L

Column: mmc3.xlsx-fdr_cc_pp-Unnamed_165
Caption: BiNGO analysis of enriched DEGs
Genes (6): BICDL1, LASP1, PAGE1, NOTUM, GAREM2, RPS27L

Column: mmc3.xlsx-fdr_cc_pp-Unnamed_166
Caption: BiNGO analysis of enriched DEGs
Genes (6): BCL7A, TUSC1, CEP41, SIPA1L3, PTGS2, GNPAT

Column: mmc3.xlsx-fdr_cc_pp-Unnamed_168
Caption: BiNGO analysis of enriched DEGs
Genes (5): CA9, CCDC80, ROBO1, ZNF573, SLC7A2

Column: mmc3.xlsx-fdr_cc_pp-Unnamed_169
Caption: BiNGO analysis of enriched DEGs
Genes (6): IFT57, PTGS1, CCDC71L, MYLK3, EPB41L4A, PPP1R3C

Column: mmc3.xlsx-fdr_cc_pp-Unnamed_170
Caption: BiNGO analysis of enriched DEGs
Genes (6): GLIPR2, CCDC28B, ANKRD37, MYBL1, SRPX2, CRISPLD2

Column: mmc3.xlsx-fdr_cc_pp-Unnamed_171
Caption: BiNGO analysis of enriched DEGs
Genes (6): SLC67A1, DGKD, MT1F, CNPPD1, PLAGL1, ARHGAP44

Column: mmc3.xlsx-fdr_cc_pp-Unnamed_172
Caption: BiNGO analysis of enriched DEGs
Genes (6): STK10, SNX25, CHPF, MT1G, ZNF385A, DNER

Column: mmc3.xlsx-fdr_cc_pp-Unnamed_173
Caption: BiNGO analysis of enriched DEGs
Genes (6): TGIF1, KIF13A, TUSC3, RGS2, UCP2, KCTD12

Column: mmc3.xlsx-fdr_cc_pp-Unnamed_174
Caption: BiNGO analysis of enriched DEGs
Genes (5): ZNF227, IRS1, WWC3, LRRCC1, MT1E

Column: mmc3.xlsx-fdr_cc_pp-Unnamed_176
Caption: BiNGO analysis of enriched DEGs
Genes (6): EED, ZCCHC24, PIM3, EPHA2, TUSC1, EXTL3

Column: mmc3.xlsx-fdr_cc_pp-Unnamed_178
Caption: BiNGO analysis of enriched DEGs
Genes (6): STK32B, NUMBL, MRTFA, CLU, TP53I11, TSC22D1

Column: mmc3.xlsx-fdr_cc_pp-Unnamed_180
Caption: BiNGO analysis of enriched DEGs
Genes (6): HEG1, L3MBTL2, MAP2K3, EGLN3, NRBP2, DARS2

Column: mmc3.xlsx-fdr_cc_pp-Unnamed_181
Caption: BiNGO analysis of enriched DEGs
Genes (6): CENPX, TUBB6, SHROOM3, NOG, SZT2, EPB41

Column: mmc3.xlsx-fdr_cc_pp-Unnamed_182
Caption: BiNGO analysis of enriched DEGs
Genes (5): RAB42, MORC4, GOLM1, ETV1, EPAS1

Column: mmc3.xlsx-fdr_cc_pp-Unnamed_183
Caption: BiNGO analysis of enriched DEGs
Genes (5): ADPRHL1, GRB10, TFEB, SMAGP, PEX2

Column: mmc3.xlsx-fdr_cc_pp-Unnamed_187
Caption: BiNGO analysis of enriched DEGs
Genes (6): UGDH, TENT5B, DCBLD1, BRIP1, PHLDA2, ZFP69B

Column: mmc3.xlsx-fdr_cc_pp-Unnamed_189
Caption: BiNGO analysis of enriched DEGs
Genes (6): ALDH5A1, ETV4, PHLDA3, APH1B, KAZN, LRRC20

Column: mmc3.xlsx-fdr_cc_pp-Unnamed_190
Caption: BiNGO analysis of enriched DEGs
Genes (5): CDPF1, PSMB9, CSGALNACT1, TSPAN9, TNNT1

Column: mmc3.xlsx-fdr_cc_pp-Unnamed_191
Caption: BiNGO analysis of enriched DEGs
Genes (5): FAM20C, IRF7, SKI, MAP2K3, ZNF703

Column: mmc3.xlsx-fdr_cc_pp-Unnamed_192
Caption: BiNGO analysis of enriched DEGs
Genes (6): COL3A1, KCMF1, RHOV, SYMPK, CIAO2A, AP5B1

Column: mmc3.xlsx-fdr_cc_pp-Unnamed_193
Caption: BiNGO analysis of enriched DEGs
Genes (6): RPS9, TANC2, MAPT, B4GALNT1, FABP5, ACOX3

Column: mmc3.xlsx-fdr_cc_pp-Unnamed_194
Caption: BiNGO analysis of enriched DEGs
Genes (6): CUEDC1, TAOK3, KPTN, TLE2, RCE1, ACAP3

Column: mmc3.xlsx-fdr_cc_pp-Unnamed_199
Caption: BiNGO analysis of enriched DEGs
Genes (6): AMIGO2, ZNF211, USP2, LAMA1, ZBED4, FAM161A

Column: mmc3.xlsx-fdr_cc_pp-Unnamed_200
Caption: BiNGO analysis of enriched DEGs
Genes (6): RPS6, ZNF691, ZDHHC23, B4GALNT4, LAMA4, EOGT

Column: mmc3.xlsx-fdr_cc_pp-Unnamed_201
Caption: BiNGO analysis of enriched DEGs
Genes (5): CEP131, ASAP3, RASL11A, IFI6, SELENOW

Column: mmc3.xlsx-fdr_cc_pp-Unnamed_202
Caption: BiNGO analysis of enriched DEGs
Genes (6): STAT5A, F2R, CRMP1, S100A3, ZBTB20, AKAP7

Column: mmc3.xlsx-fdr_cc_pp-Unnamed_203
Caption: BiNGO analysis of enriched DEGs
Genes (6): SLC25A53, PLOD1, NOL9, VASH2, PTHLH, YES1

Column: mmc3.xlsx-fdr_cc_pp-Unnamed_204
Caption: BiNGO analysis of enriched DEGs
Genes (6): IL1RAP, DYRK1B, CIBAR1, IQSEC2, GDPD5, TMEM201

Column: mmc3.xlsx-fdr_cc_pp-Unnamed_206
Caption: BiNGO analysis of enriched DEGs
Genes (6): MICAL2, ABHD4, RAB30, TAF1B, KIAA0513, SAT1

Column: mmc3.xlsx-fdr_cc_pp-Unnamed_207
Caption: BiNGO analysis of enriched DEGs
Genes (6): LIMA1, FAM241B, IFI44, MYLK3, ARHGEF25, ARMCX2

Column: mmc3.xlsx-fdr_cc_pp-Unnamed_208
Caption: BiNGO analysis of enriched DEGs
Genes (6): ZDHHC18, SLCO2A1, CXCL16, MKNK2, KLHL15, RAB27B
